Paper: PMC8911981
Gene lists read by software from the paper's tables and supplementary files (Rummagene). Names were converted to human gene symbols, whatever the organism studied; row order is not kept.

Column: molecules-27-01603.nxml--Symbol
Caption: as Table S2 and key DEPs discussed in the following context were listed in **Table 1**  Key protein found in this studyPCNAGAPDHCTNNA1CTNNB1HNRNPA1NOLC1SMHD1NP1L1PHGDH
Genes (7): CTNNA1, CTNNB1, GAPDH, HNRNPA1, NOLC1, PCNA, PHGDH
